Gene lists read by software from the paper's tables and supplementary files (Rummagene). Names were converted to human gene symbols, whatever the organism studied; row order is not kept.

Genes (5): MYH7, GAPDH, MYH6, GJA1, TNNT2
Column: bioengineering-10-00702.pdf-1-Gene

Paper: PMC10295015
